Paper: PMC11596108
Source: Rummagene, which extracts columns of genes from supplementary tables. Genes are given as human symbols even where the study used another organism, and not in the table's order.

Column: bbae611.nxml-Table_2-Gene
Genes (17): CTSB, GRN, MME, GRB2, LILRB2, MSR1, ABCB1, EGFR, MAF, LDLR, ADAM17, BLNK, SORT1, TLR4, HLA-DQA1, SCN2A, SPI1

Column: supplementary_data_1002_bbae611.docx-0-gene
Genes (500): CST3, VCL, GRIK2, KL, TNFRSF9, GRM8, FKBP1A, CAST, TOMM40L, CRHR1, HAVCR1, ELMO1, GRIK1, IRF5, IRAK2, APAF1, PILRA, TREM1, ZYX, SCN3A, ALB, RBFOX1, CACNB4, BIRC5, CTSH, IFNA1, LILRB4, KCNC3, AGER, MS4A6A, GRIN3B, SIRT7, NRXN2, NID1, PDCD1LG2, MTHFR, STUB1, CEBPD, CRP, SPPL2A, SOD1, SPRY2, HCK, SPRED2, DEPDC5, GRM1, ATP1A2, MUC1, NR5A1, ACAN, PCDH10, GNRHR, CD1D, CTNNB1, BHLHE40, P2RX2, GADD45B, KCNV1, INS, KCNQ1, SLC6A4, SP1, GATA4, CASP2, IL1RAP, ACLY, NPC1L1, KLF2, PSMD1, MS4A6E, APOC1, EFNA1, KCNC1, SYN1, CHRNB1, GPC1, COL3A1, MAP2, PSMA2, JAG2, MAN2A2, UCHL1, RHOA, MAPK13, RBCK1, COL10A1, APOC2, HNRNPA1, BCL2L11, HYAL2, TNFRSF11B, SOCS1, RARG, CDKN2A, IL27RA, GYPC, DRD4, MAP2K3, CSF2RB, MAPT, TRAF2, FBXW11, MTOR, ADAMTS1, IL6R, RELB, GLUL, DNM1, IKBKE, PDIA3, YWHAQ, RYR1, PPP2R2B, NR4A3, NR4A2, ACP5, SCN5A, IRF4, PSMB3, LRP6, AXIN1, FUT8, ADAMTS9, GAS6, ABI2, IL22RA1, HTR1D, CRY1, PDE4D, NRXN1, CD36, MS4A1, THRA, ADORA3, ARRB2, GOT2, IL10RA, CADM1, PIK3R2, CNR1, MAP2K4, ADORA1, EP300, GRB2, ADAM33, RORA, IRAK1, SLC18A3, PGBD1, HTR1B, GABRA1, HSPA8, ADCY2, SOST, MAFF, CASS4, SORCS1, DPP7, ZNF804A, LYN, GABBR2, BAX, PTPN22, KCNE1, GFRA1, ADAMTS2, RBPJ, EPO, BTK, HTR1A, SOX4, GABRA2, JAZF1, VAV1, UBQLN4, CDK6, BSG, VWF, TRPC3, EDNRB, BLOC1S3, USP8, ABCG8, PIK3CA, DGAT2, CD59, MEF2D, LRP4, CATSPER3, KCNJ10, NFATC2, RXRB, CRK, GADD45A, KCNH1, CXCL6, AGRN, INSIG2, LAMP1, CXCL11, GCG, GALNT2, TRAF6, INPP5B, MAML1, APOE, ITGAL, ADM, STAB1, RNASE1, CCL19, PLIN2, SCN2A, FCGR2A, PPARA, BMAL1, NLGN4X, BCL2L1, RAG2, SDC2, GNG13, PIK3CG, HLA-DQA2, CYP3A4, GDF15, PTPN11, INSRR, REL, CD209, MEF2C, NR1H3, ARHGEF9, RGS4, NFIC, DNMT3A, RAF1, HTR3B, HLA-DPA1, IGFBP5, APOA2, IL12RB1, HOMER1, GAMT, CARD11, IL9, STAT1, ACACA, PFDN4, PRMT1, DDR2, IL5, CES1, CELF1, BTLA, RELA, FPR2, SIRT6, CCKAR, CASP7, TGFB3, SCN1B, MC1R, TRIM32, DHCR24, NLRP3, GNRH1, BLK, ANK2, RAB5A, MAP3K8, ACTB, DLG4, HLA-G, TGFBR2, TMEM106B, CAMK2B, GABRA3, SIGMAR1, PDGFA, MAPK14, ABCA1, NPPA, CX3CR1, CD300A, THBS4, MYLIP, HNRNPH1, RET, ELANE, MSR1, FOXP3, IRF2, GLRA2, C3AR1, ITGA2, CCRL2, NCR1, IL2, PRKCE, HLA-C, SOS1, NUP214, LCP2, APLP2, CALM1, TRPM4, SH3GLB2, SH3BP2, WWC1, RBFOX3, PPARG, THBD, IGF1R, KCNJ8, ATP1B1, IL4, PTBP1, GRIK3, MS4A4A, CHRNA7, PDGFRA, SNAP25, HSPA4, NFATC1, CYFIP1, PACSIN1, TCF7L2, TH, HMGCR, BMP4, ANXA2, NRGN, CD200R1, ABI1, CNTN2, TBK1, PARVA, GPNMB, FOXA2, CNTN6, CP, SOCS2, DOK1, COL18A1, SLC1A1, HPR, ETV1, SCN7A, APOB, BACE2, MAP3K5, LIPG, GAB1, ENPP2, LAT, HPSE, EGF, GABRB3, ABCC8, ABL2, TM4SF1, TNFSF13B, RETN, KNG1, PCDH11X, DLGAP2, TRAF5, CACNB1, CHRNB2, TNFRSF4, WDFY4, TNFRSF25, TNFRSF1B, NALCN, LRP2, GSK3A, CRHBP, CLEC16A, SORCS2, HNRNPL, PLG, BRCA1, ADCY1, JAK3, YWHAZ, ATP2A2, ACTG1, APTX, CXCL10, PSMB2, SIRT5, CYP51A1, EVL, PTEN, CACNG2, DNER, MYD88, FADS1, PPP1R3B, FASN, MICB, HTR3C, FCER1A, IL18R1, CETP, SDC4, CSF1R, NCS1, ENPP1, KCNIP3, CTSK, FOSB, DRD5, CD80, FOXM1, S100B, DNMT3B, KLRK1, HPS3, NTRK1, PCSK9, DUSP1, GSTM1, IFNG, CALHM1, TAB2, NTRK2, PTHLH, IL6, IGF2, ATM, DENND1B, CD160, ITGB3, IL11, ZACN, CCL18, KCNMA1, PITRM1, HLA-DMB, SERPINF1, SERPINH1, SCN1A, UBE2D1, CYP17A1, EPHA4, TYK2, HTR5A, CHST11, CNTNAP2, KCTD2, SRGN, KIR3DL1, MRC1, DAB1, MAF, FDFT1, CASP1, PDGFB, CD163, GPC2, APC, ADRB2, ANPEP, AP2A2, SPP1, TOR1A, TRPA1, MAPK8, CACHD1, CR2, VEGFA, TLR5, CYP39A1, TNFRSF10B, TAP2, CHRNA6, RPS6KB1, BIN1, GAB2, LRRK2, NOS2, CYBB, TJP1, MAPK7, EZH2, GNAQ, MMP11, TBL1X, MAP2K1, KLRC2, LEF1, GABRG1, CACNA2D4, PFDN5, SCN2B, NLGN2, SPHK1, ADAM12, CHRNB4

Column: supplementary_data_1002_bbae611.docx-0-gene_1
Genes (500): RAB7A, CDKL5, FRMD4A, STAT5B, HMGCS2, APOD, CHAT, MTR, GATA2, CD247, HSPA5, MAPK9, SHARPIN, MMP1, DYRK1A, PIK3R1, NAMPT, ENAH, ORMDL3, NUMB, SCARB2, SP7, MET, CAT, TLR8, CEL, SHC3, CDK5, DNTT, RPS3, MAP3K1, IL18, LRP8, STAT3, CCL7, GABBR1, NR1D1, CTCF, PTPN2, FAS, ETHE1, CACNG7, PSEN2, ATF3, CD4, CD40, BAK1, SCD, HP, DAB2, FBXW7, CHRNG, SERPINA1, HCLS1, CAMK4, IRAK3, UBE2D2, LPIN1, LRP5, CD70, ITGA5, IDO1, TFRC, ATXN2, SUCLG2, SOX2, HLA-E, CDK4, ACHE, SERPINB5, FLNA, DLL1, PON1, BLOC1S5, ALDH1A1, CSNK1D, EFNB3, FUT2, TUBGCP5, ETS2, IRF9, GRIN2B, GNAI1, ITGA4, CRKL, PTGS2, MMP3, TPH2, CTLA4, LTB, OCA2, IL1R2, LILRA2, OLR1, WASF2, DGKB, PPP1R1B, APBB1, NFKBIA, IRF1, TREM2, HSD17B4, DRD3, RPTOR, KAT5, PRICKLE1, OPRD1, IGFBP2, ADCYAP1, NEDD4, MTHFD2L, GRAP2, GRAP, GGA3, ENTPD1, TAC1, GABRA6, RELN, SMAD3, TOLLIP, CSTB, VPS13C, SOAT1, LRRC32, CXCR2, ANXA6, PLTP, HLA-DOB, TPCN1, IFIH1, SGK1, SIRT2, FYN, NRAS, CD38, CALM3, PXN, BST1, CD276, AOC3, TGFB2, APOA4, FCER2, ACE, CIITA, CACNA1G, ARAP1, RARB, TAGLN, BCL6, MGLL, NF1, FGFR3, CHML, RIC3, APP, IL17RA, HLA-DRA, TRIB1, HLA-DOA, TNFRSF11A, CHI3L1, LCK, EPHA3, NR5A2, CXCR6, PPP3CB, GLI2, SLC17A6, ADAM9, CILP2, CCL3, CD86, TRAF1, CHRM2, SV2A, SCARB1, CTSZ, MMP9, WT1, MMP8, PNPO, SPRY1, ZCWPW1, FOLR1, CEBPA, MAPK8IP2, FOXG1, G0S2, ITGAV, RHBDF2, IL1RN, GGA1, JAG1, IL17A, SLC6A2, ITPR1, NPEPPS, PTGS1, APOF, KCNK3, RXRA, RIPK3, LCN2, CD79A, GJA1, NOS3, FOXE1, ANXA5, TREML2, GBA1, CDC42, VDR, CUL1, ALOX5, GJA5, KCNA1, TIMP1, CACNA1H, CACNG8, PTPRK, MS4A2, MACROD2, ITGA6, VCAM1, USF1, GNAL, SLC8A1, IL15, GPC3, SAMSN1, PLAT, PTK2B, ADAM23, SMPD1, CPT1A, VLDLR, VAPB, CISH, SYT2, RAPSN, GAD2, WNT1, IFNGR2, CD5, ANKS1B, ALDH2, CEACAM8, ISG15, CCL8, TNFRSF10A, FOXP2, LIF, PTH, ABL1, FPR1, VSNL1, ANXA9, CACNA1S, DPP4, BCL2A1, TTR, SH2B3, GPX1, SREBF2, TIE1, RUNX2, CD226, DBH, GZMB, NFIL3, ARG1, TRIB2, GPHN, CD274, ITGB1, HTR2B, EFNB2, ADAM10, PLSCR1, TLR6, SOCS3, CACNA2D1, PACSIN2, ADAM17, SORL1, CBL, CLSTN2, TNIP1, HSPD1, POLG, MAP3K7, NEDD9, ABCA2, TP63, RASA1, CCR9, PDGFRB, HMOX1, IL10, CLTC, PTH2R, IGF1, HPS5, WAS, XIAP, PPP1CA, NFKB2, E2F1, ABCG5, FBXO2, CD1B, BATF, USP9X, FURIN, HTRA1, TNFRSF14, VPS35, CCR1, NRIP1, FOXO1, MTTP, CD1A, NTRK3, NOTCH3, FOSL1, ANKK1, WWOX, LY75, DSG2, SLC1A2, FLT1, NPC2, IL3, ITSN1, IER3, TWIST1, CXCL9, PEX3, NQO1, NR0B2, ARC, KCNQ2, CD44, ATP7A, PFDN6, NGFR, MAPK8IP1, ADA, SLC30A8, HLA-A, CUX2, CHRNA2, PPT1, CACNA1E, EPHA2, HTR3A, TIGIT, HSD11B1, SYT1, CHRM3, ANGPTL4, XBP1, NR2F2, GABRE, TNFRSF1A, EPAS1, PAX5, S100A4, DNM1L, CD300C, ITGAX, PHF1, NCSTN, CNTN4, PRKACB, CAV3, NR4A1, TP73, NOTCH1, OPTN, BDNF, PRKCA, P2RX7, TNFSF10, CNTFR, CYCS, ATG5, CDH1, LEPR, KCNJ3, KCNJ6, ITGA3, GABRG3, IL22RA2, MAFB, DBN1, LSP1, SLC18A2, SQSTM1, CSF3R, APOL1, ADAM19, HSPA1A, BGN, C4A, RIPK1, JAK1, SELE, ZNF274, INSR, BIRC3, FMR1, YAP1, LTBP1, GNAO1, TIA1, CHRFAM7A, CDH2, KCND2, HGS, CLIC5, TICAM1, PLA2G4A, PSMB1, NFKBIB, KIR2DL3, SH3GL1, LGI1, OCLN, REN, UNC13A, LGALS9, CCL22, XPO1, POMC, NFKB1, EPHB3, LGALS3, MAP3K3, C4B, ANGPT1, CCL20, CYLD, GRM5, NCAM1, CRLF2, ADRA2A, HDAC4, NID2, KLRD1, CTSS, HTR2A, IKZF3, KRT18, CD28, SPARC, KCNK1, RNASE2, HNRNPK, TYRP1, ALDH7A1, ADAMTS7, CSF1, MMP24, CEBPB, RGS1, PLEK, SERPINB2, CUX1, ADIPOQ, PLA2G6, SLC10A1, IL2RG, SST, CD1C, MAPK11, HAVCR2, CXCR3, FBN1, NCOR2, FBLN1, ILK, CFLAR, BLOC1S1, HNF1A, KRAS, MAOB, LGR5, XCR1, GRID1, LAMA5, MEF2A, MME, GBP2, NCAN, CCR7, POSTN, BATF3, TTN

Column: supplementary_data_1002_bbae611.docx-0-gene_2
Genes (500): CD27, PGR, NGF, PENK, CHRNB3, CYP46A1, NES, MCL1, OPRM1, KRT8, P2RY12, CHMP2B, SHANK1, SPOCK1, CCL11, SYNJ2, PRL, CDH5, GSR, THY1, LPL, TAB1, CHRM4, PSMB6, SCN4A, NLGN1, NR1H2, TCF4, MMP19, AIF1, GRIN3A, PSMA7, HDAC2, CCND1, IL7R, CTBP2, SPTAN1, MX1, ELAVL4, CACNA2D3, HBEGF, AKT1, HPGDS, TIMD4, ATP1A3, KITLG, ELAVL2, LDLRAP1, BIRC2, PLAUR, CD79B, IL12B, PLAU, EPS15, GRIA2, LDLR, POU5F1, PLD3, DPYSL3, DUSP5, IRF8, TYRO3, CDKN1B, KCNIP1, CD8A, IAPP, MTHFD1, FOXP1, EPHA1, PILRB, ITGB2, PCSK1, C5AR1, LY96, HGF, BCL3, CALCR, MUSK, EDNRA, CASP4, EPHB2, CACNA1B, TRAF3, EDN3, GABRG2, FADD, CXCL12, SELL, KIT, RBFOX2, NCOA2, KCNH2, RABGEF1, MALT1, CADPS, PIK3R3, APOC4, GLRA1, PLCB2, PPARGC1A, CHRM5, CYP27A1, AIRE, GRIK4, BCAS4, LIPC, PALLD, TPP1, PRKCZ, SIRPA, TLR10, PTPN1, CYP2A6, GLRB, MITF, PSME2, LIFR, CDC25A, P2RX4, CSF2RA, AKT2, VAV3, SHH, PCDH19, DROSHA, CTNNA3, CHUK, SLAMF1, ECE1, ABCA7, SCN8A, MYOD1, ZBTB16, LPA, CXCL1, FGFR2, LGMN, ERN1, KIR2DL1, COBLL1, PTK2, CACNG3, ITGAE, CD9, FOXO3, NEDD4L, CYP11A1, BGLAP, IL13, KCNJ11, HRAS, AFF3, CMKLR1, LGALS4, GAD1, FGFR1, CACNA1I, TCF7, DHCR7, TSPAN13, AGTR1, PIK3CB, DRD1, ADAMTS4, STX1A, TLR9, NR1I2, EGR3, COL8A1, CDH13, CACNG4, PPP3R1, ERBB4, PCSK2, GRIN1, IL13RA2, LTBR, AMBP, FKBP4, SUCLA2, JAK2, GFRA2, TGM2, USP18, NEXN, NFE2L2, B2M, HSP90AB1, MS4A3, ALDH1L1, PSMA3, GLRA3, FGF2, FKBP5, CELSR2, SOX9, SLC12A5, DNMT1, NCK2, SIRT4, FASLG, KLRG1, PSMB9, GRN, FCGR3B, SCN9A, GRB14, CASP6, NCOR1, PSMA5, MMP15, BRCA2, RAB11A, SIRT1, CACNG1, STOM, BNC2, GRM7, SMPD2, CXCL14, P2RX1, MDM2, CXCL16, NEDD8, ICAM2, MMP2, SHC1, LIPE, KCNA5, PCYOX1, SYNJ1, MLXIPL, TNFAIP3, MAP1B, C1QA, KLF10, SORCS3, MMP10, SNCB, OSMR, HHEX, GNPTAB, DCTN1, MECP2, STAT5A, NOS1, CANX, FRK, IL5RA, SH3GL3, FAP, SRC, IKZF1, ATP2B2, HSPG2, CACNA2D2, PON2, GRIA3, PTPN5, STAT6, TP53BP2, IL7, MACROD1, CD19, VPS13A, KLF4, CXCR4, VCAN, CXCL2, SORT1, CD2AP, IFNAR2, ADRA1A, GRIK5, COL5A2, TSC22D4, LCAT, COL2A1, BACE1, CHRNA4, TJP2, PLCG1, CCR2, CTBP1, FGF1, HSP90AA1, SYP, ABCG4, MAPK3, UBC, CDH17, PTPN6, CLDN1, ZAP70, EPHB1, SLC6A1, SIK3, CCR4, CLEC2B, NFKBIE, KIR3DL3, PFDN2, HMGCS1, BTRC, BLMH, NANOG, CSMD1, TRIP4, SCN11A, BCHE, LRP1, AMPH, BST2, PDYN, SCN3B, EPS8, SPON2, APOC3, CYP2D6, AQP4, RIPK2, DGAT1, MBP, TNF, CFTR, CACNG6, SHANK2, CATSPER2, GABRA5, ADAMTS15, SELP, QPCT, DICER1, PSEN1, CD68, CREM, PLCG2, KAT2B, SASH1, AUTS2, FLT4, TBX3, HLA-DQB2, GATA3, FKBP1B, TNFAIP2, ADCY5, C1QC, MS4A4E, IGF2R, GRIN2D, CHRNA10, KCNB1, CHRNA5, CLEC7A, MMP20, AKT3, KCNIP2, ADORA2A, IFI30, GDNF, SLC8A2, FABP6, ATP2B1, SH3KBP1, NRXN3, TTC12, SMAD2, CYP2B6, ITGA1, CACNA1C, SYNGAP1, PTPRN2, NOD2, GLMN, CBLB, CASP3, BCL10, ROCK1, SYK, BCL2, FUS, RGS2, RNF31, ANKRD55, TYR, EGFR, GABRD, PRKCB, IHH, COMP, HSPB1, CAV1, IL1A, CD200, CTNNA2, CYP1A1, FCGR2B, PSMC2, NRG1, RPS27A, GABARAP, MAPK1, LRP10, FLNB, CPE, GRIA4, ITK, RXRG, THADA, ABCB11, NCOA1, SAA2, CALCA, MAP2K7, PRKACA, EPOR, PTPRC, LEP, RORC, CACNA1A, VIPR2, SLC6A8, FHL2, CAMK2A, HSP90B1, RIPK4, THBS1, PDCD1, CXCR1, LILRA4, TMEM176B, PTPRD, TNFSF11, TOMM20, HTR7, CXCL5, GFAP, TAPBP, OAS2, THRAP3, OPCML, CHRM1, CTTN, CD244, NR2F1, GABRB1, CDKN1A, COL4A1, ABI3, SREBF1, GABRR2, GHR, SLC17A8, GNAS, NCR3, APH1A, IL33R, GLIS3, KIR2DL4, CD55, SPI1, CCL2, WFS1, ANK3, SLC35F2, BLOC1S2, HDLBP, BID, HTR2C, HDAC3, AREG, NPC1, PRKAR1A, ABCC9, PCSK5, CUBN, CCL23, RIN3, TIMP2, NCR2, GPT, CAMK2G, SH3GL2, IKZF4, PRKAG2, PLA2G7, LILRB2, CACNB3, ARRB1, CDK2, EGR1, RB1, CD300LF, ITGAM, DAXX, ETV4, DAB2IP, TOMM40, KCNAB1

Column: supplementary_data_1002_bbae611.docx-0-gene_3
Genes (500): MBNL1, APBA2, SDC3, ITGB4, TNS1, GUSB, GPC5, RPS6KA2, DCN, ELN, DIABLO, CLDN4, PRNP, VNN1, TYROBP, OPRK1, GNG7, CHRNA9, IL36R, AR, CCL17, RUNX1, PLCB1, EIF2AK3, ABCB4, GRIN2A, PCK1, DAPP1, CSF2, GABRQ, CX3CL1, APBB2, HLA-DRB5, HIF1A, HLA-DQB1, PSMB8, ZFHX3, CD40LG, FOS, IL13RA1, GRB7, MTNR1B, BCAN, COL4A2, IRF3, CD3E, BAG3, NPAS2, ERAP1, OXT, KIF5A, USP7, TPH1, KANSL1, NR0B1, CLCN1, IL18RAP, TBX21, CHRNA1, KDR, SEZ6L2, NFKBIZ, PNPLA2, MERTK, IL10RB, SMURF2, YES1, ITPR2, TLR3, SNCA, CATSPER1, NELL1, EPCAM, GSK3B, KLK3, EPHB4, MTRR, VAV2, SLC25A22, TGFB1, DKK3, TNFSF4, COMT, ITIH4, APOO, RSAD2, CACNA1F, ELF3, MICA, RARA, ANK1, IDE, CLOCK, ST6GAL1, SCN4B, COL11A1, CD2, ADRB1, ADAMTS3, JUN, GRM4, TARDBP, MARK4, PPP3CC, HLA-DRB1, CLPTM1L, IKBKB, UBE3A, PSRC1, CTSC, CCL5, KCNN3, DKK1, CD14, NCF1, TLR4, PDE4B, PPP3CA, MTHFD1L, IL11RA, IGF2BP2, NEFH, EREG, VIP, STK11, COL1A1, TNFAIP6, UBQLN1, GABRB2, INPP5E, CD34, CREB1, HSD3B1, UBE2E2, PDE10A, CCR5, ITM2B, ALDH8A1, DRD2, IL20RA, SLC2A4, BMP2, KCNT1, C3, RCHY1, SYBU, SLC32A1, CYP1B1, TNFRSF12A, ETV6, PSMA4, FLT3, GABRR1, SQLE, INPP5D, KCNC2, GAPDH, HPS4, TLR7, TAP1, PANX1, ATP13A2, BLOC1S6, NME8, TANK, SAA1, NYAP1, CYP7B1, CD58, NOTCH2, NRG3, SERPINE1, EXOC3L2, PSMB4, CD33, CYP7A1, AHR, CD69, APBA1, IRF7, HLA-B, NOD1, COL1A2, VBP1, IL2RA, CCK, CREBBP, UBQLN2, CFH, HTRA2, IRS1, NFIA, PRKCQ, HLA-DQA1, KEAP1, FCGR3A, BTNL2, CDH11, CH25H, MMP14, THBS2, CASP9, CLU, F11R, ALDH1A3, FERMT2, SPN, SLC2A1, SLC10A2, GRID2, HTT, VTN, LHCGR, PARP1, RYR3, NPY, CD47, CXCL13, APLP1, LUM, VAMP2, ESR1, CHRND, C1QB, IRAK4, CARM1, IL2RB, RBX1, TP53, ITPR3, PSMA6, ABCB1, MATK, ICAM1, CARD9, TUBB4A, MAOA, ETS1, RUNX3, TFEB, MDK, LSR, DBI, CTSE, CCL4, LTA, ERBB2, SLC6A11, VEGFC, DAG1, IL21R, CTSD, ABCG1, TGFA, ADAM8, TSLP, NCK1, NOTCH4, TNFRSF21, HNF4A, ALK, ACTN2, PPARD, AKAP9, GCK, SLC17A7, SNCAIP, PPRC1, ZEB1, PPIG, F2R, DISC1, CALB1, ECE2, ACSL5, CD82, SLC1A3, FABP4, IL33, SIRT3, SET, MTSS1, GRIN2C, KLRC1, PINK1, TMC1, CTNND2, CHRNE, CEACAM19, CCR3, SUMO2, HCRT, EFEMP1, COL25A1, CDKN2B, RYR2, CD74, APOA1, IGFBP3, ADAMTS5, PRLR, TGFBI, ABCG2, EWSR1, TERT, HDAC1, HSPA1B, CLSTN1, SKAP1, ESRRA, LAMP2, FN1, CD83, TEK, PRKCD, HMGB1, CASP8, UBA52, A2M, PARG, SDC1, SLC24A4, TIMP3, PTGER4, IL15RA, STAT2, SERPINI1, CTSO, CATSPER4, BMPR2, ZEB2, IFIT1, KLB, CPVL, APOM, ELAVL1, TMED10, HTR3E, MYC, ACSL1, JUP, CTSL, IL4R, GABRA4, BECN1, ENG, LAG3, IL1R1, FGR, HCST, SMN2, SMAD7, VCP, TSPO, GRIA1, UBE2I, STXBP1, CNTN1, KCNA4, CD1E, INPPL1, IKBKG, CTSB, VDAC2, ATXN1, ITGB5, SNAI1, FGFR4, PER2, NR1H4, HLA-DMA, KCNQ3, GIGYF2, HDAC9, DTNBP1, UBE2L3, APOA5, CXCL3, CACNB2, FOLH1, CRADD, BCAR1, LYPLAL1, MIF, CACNA1D, STAT4, HDAC6, GRM2, JUNB, UBB, DNM2, MMP7, IL3RA, CSK, UNC5C, CAMP, PRKACG, BLNK, GCC1, DPP6, PRDM1, SNAI2, CFB, STX1B, IFNAR1, CXCR5, GABARAPL1, MMP13, EFHC1, PICALM, TRADD, ERC1, SLC6A3, PYCARD, ERCC5, CHRNA3, APOH, SMAD4, LILRB1, MPO, PTGIS, PSENEN, TRPC1, NFIB, TLR1, TAB3, IL12RB2, TGFBR3, MVK, KCND3, GRM3, S100P, APOBR, MMP12, RIGI, VDAC1, COL6A3, HTR3D, CRHR2, CALR, PARK7, SYN3, NLGN3, SCN10A, INHBA, CDK1, HLA-DPB1, PRF1, APH1B, SLC5A7, MAPK10, FTO, AXL, HOMER3, MC4R, UBE2N, SUMO1, RAPGEF1, ZMIZ1, SERPINE2, ACSL4, NCOA3, TRIP6, RAG1, OXTR, PSAP, PVALB, LILRB3, IFNB1, KCNA2, MOG, IL1B, LMNA, PTGER3, IRS2, FCER1G, TNFRSF18, EDN1, CEACAM1, AGT, IL23R, SLC24A2, ESR2, IL6ST, NR3C1, SRSF6, CTRL, CCR8, FCGR1A, TLR2, TGFBR1, CYP19A1, BACH2, CCND2, ERBB3, IFNGR1, SOD2, GSTP1, CSF3, AVPR1A

Column: supplementary_data_1002_bbae611.docx-3-Gene
Genes (10): JUN, TNFAIP3, STAT1, MMP9, AKT1, INS, FYN, ALB, TNF, CD4
